Paper: PMC8166828
Gene lists read by software from the paper's tables and supplementary files (Rummagene). Names were converted to human gene symbols, whatever the organism studied; row order is not kept.

Column: 41418_2020_685_MOESM1_ESM.docx-0-Label
Caption: of nondementia control subjects and AD cases, based on neuropathological diagnosis in Supplementary Fig. **S1D**  Supplementary Table 1
Genes (9): C5, SUPT20H, C3, C6, C2, C4A, C9, C7, C12orf57
